Paper: PMC11938043
Gene lists read by software from the paper's tables and supplementary files (Rummagene). Names were converted to human gene symbols, whatever the organism studied; row order is not kept.

Column: au5c00072_si_002.pdf-45-S1
Genes (9): C2 C3 C4A C5 C6 C7 C9 F2 F3
